Gene lists read by software from the paper's tables and supplementary files (Rummagene). Names were converted to human gene symbols, whatever the organism studied; row order is not kept.

Genes (26): CRTC3, MGA, BRAF, ELF2, KMT2C, EIF1AX, EPHB3, MTCP1, TP53, GRK4, SLC6A3, LZTR1, NRAS, IL6ST, NOTCH1, PIK3CA, PTEN, CSNK1E, RYR2, KDM5B, EPHA8, FLG, BAZ2A, SOX2, EGFR, PRSS3
Column: 40478_2018_570_MOESM1_ESM.docx-2-Gene
Caption: Treatment details are described in Additional file **1**  Table S1. Treatment details for primary medulloblastoma. Table S2. Multivariate analysis of overall survival for primary and radiation-associated DIPGs. Table S3. Sequencing of radiation-associated DIPGs. Figure S1. Immunohistochemical staining for H3K27 M of positive and negative control pediatric high-grade gliomas. Figure S2. Diagnosis and management of case 2, which included non-standard treatment for medulloblastoma. Figure S3. Diagnosis and management of case 3, which included standard therapy for medulloblastoma. (DOCX 5366 kb)

Paper: PMC6062866
